Paper: PMC10246718
Gene lists read by software from the paper's tables and supplementary files (Rummagene). Names were converted to human gene symbols, whatever the organism studied; row order is not kept.

Column: pwac056_suppl_supplementary_material.pdf-1-Ensemble_Gene_Id; pwac056_suppl_supplementary_material.pdf-1-Hgnc
Caption: Federation of Gynecology and Obstetrics. *The details of BAMs besides endometriosis are presented in **Table S1**  Click here for additional data file
Genes (34): HMGN3, YPEL5, PACSIN2, MYLK, WDR1, POLK, GADD45A, CD69, CPT1A, EIF4G1, MTMR2, HIF1A, ZC3H14, PSMB1, PLA2G4C, NT5C3A, VWF, DNM1L, MRPL2, TRAM1, MAGT1, PRKAR2B, B4GALT6, NLRP1, XRN1, PPM1A, CDK2AP1, TFPI, IL10RA, CCNY, RAB21, TUBG2, RPL6, ACADM

Column: pwac056_suppl_supplementary_material.pdf-1-Ensemble_Gene_Id_1
Caption: Federation of Gynecology and Obstetrics. *The details of BAMs besides endometriosis are presented in **Table S1**  Click here for additional data file
Genes (32): SOD1, TNS3, ACTR10, CKB, MTF2, NUDT21, PPP1R12C, PTCD3, ARRDC4, VPS39, TST, CCT6A, ZNF385D, CYB5D2, H3-3B, UQCR11, ZDHHC3, COL10A1, USP3, FCHO1, PPDPF, NPAT, CGGBP1, SLC6A6, SEPTIN11, S100A9, MINDY3, SPACA9, SYT11, SEPTIN6, SNCA, CCDC175

Column: pwac056_suppl_supplementary_material.pdf-1-Hgnc_1
Caption: Federation of Gynecology and Obstetrics. *The details of BAMs besides endometriosis are presented in **Table S1**  Click here for additional data file
Genes (33): FCHO1, SNCA, ZNF385D, USP3, SPACA9, CKB, H3-3B, TNS3, ZDHHC3, CCT6A, NUDT21, SLC6A6, SOD1, UQCR11, PPDPF, NPAT, CGGBP1, MINDY3, VPS39, SYT11, ARRDC4, CCDC175, TST, ZNF117, COL10A1, PPP1R12C, S100A9, SEPTIN6, SEPTIN11, MTF2, PTCD3, CYB5D2, ACTR10

Column: pwac056_suppl_supplementary_material.pdf-1-Ensemble_Gene_Id_2
Caption: Federation of Gynecology and Obstetrics. *The details of BAMs besides endometriosis are presented in **Table S1**  Click here for additional data file
Genes (23): TAPT1, ARL15, SMAD2, PGAM1, FNTB, SVBP, H2BC15, PCDH9, SEPTIN9, CD28, HINT1, TBL1XR1, PRR16, SDHAF2, FAR1, UBE2C, UQCRHL, ULK1, SNN, PLAG1, CD151, SEPTIN2, RYR2

Column: pwac056_suppl_supplementary_material.pdf-1-Hgnc_2
Caption: Federation of Gynecology and Obstetrics. *The details of BAMs besides endometriosis are presented in **Table S1**  Click here for additional data file
Genes (24): PLAG1, SEPTIN2, PGAM1, SDHAF2, ARL15, MT-ND4L, TBL1XR1, CD151, SVBP, PRR16, RYR2, PCDH9, ULK1, CD28, UQCRHL, SNN, HINT1, FAR1, FNTB, H2BC15, TAPT1, SMAD2, UBE2C, SEPTIN9

Column: pwac056_suppl_supplementary_material.pdf-4-Gene
Caption: Federation of Gynecology and Obstetrics. *The details of BAMs besides endometriosis are presented in **Table S1**  Click here for additional data file
Genes (5): NPAT, COL10A1, EIF4G1, ACTB, VWF
